Paper: PMC12319130
Gene lists read by software from the paper's tables and supplementary files (Rummagene). Names were converted to human gene symbols, whatever the organism studied; row order is not kept.

Column: CGE-108-318-s003.docx-0-Gene
Genes (50): ACTA1, ARID2, ATL1, BBS12, BBS7, BPTF, CA2, CAPN3, CLCN1, COL1A2, COL6A1, COL6A2, COMP, CPT1A, DMD, DOK7, DYNC1H1, EEF1A2, ENTPD1, EXOSC3, FKRP, GALT, GMPPB, GNE, KAT6A, LMNA, MAP1B, MECP2, MFN2, MTM1, MYH3, PHF6, PNPLA2, POMT2, PTEN, PYROXD1, RYR1, SCN8A, SGCA, SGCG, SON, SOX2, SPTAN1, SPTBN4, TNNT1, TPM2, TRAPPC11, TTN, ZBTB20, ZEB2
